Source: Rummagene, which extracts columns of genes from supplementary tables. Genes are given as human symbols even where the study used another organism, and not in the table's order.

Genes (7): CYP2D6, CYP3A4, CYP2C19, CYP2C9, CYP1A2, CYP2B6, CYP2C8
Column: pone.0227104.s003.docx-0-P450_Isoform
Caption: **S3 Table**  Inhibition of cytochrome P450 isoforms by AT-511 and positive controls.(DOCX)  Click here for additional data file

Paper: PMC6949113
